Paper: PMC8482521 (part 2 of 2)
Gene lists read by software from the paper's tables and supplementary files (Rummagene). Names were converted to human gene symbols, whatever the organism studied; row order is not kept.

Column: mmc6.xlsx-3hr_RNA_vs_12hr_Protein-tracking_id
Caption: Supplemental Table S6
Genes (304): ABL2, ABT1, ACSL4, ADRM1, AGPAT5, AHNAK, AHR, AKAP12, AMD1, AMOTL2, ANGPTL2, ANKRD13A, ANXA1, ARHGAP17, ARHGAP29, ARID5B, ARL4C, ARPC5L, ATAD3B, ATP1B3, AXL, BAG2, BAG3, BAZ1A, BCAR3, BCL10, BICD1, BMP2K, BRIX1, BTG3, BYSL, BZW1, CA13, CAPN2, CAST, CAVIN1, CCDC86, CCN1, CCN2, CCNH, CCNL1, CCT5, CD44, CDC42EP2, CDKN1A, CHORDC1, CHST3, CLIC1, CNN1, CNN3, CORO1C, COTL1, CYTH3, DAB2, DCUN1D3, DDX21, DDX5, DKC1, DKK1, DNAJA1, DNAJB4, DNMBP, DNTTIP2, DRAP1, DYNLL1, EFHD2, EFNB2, EHD1, EHD4, EIF1, EIF1AD, EIF2S1, EIF3B, EIF4A1, EIF5, EIF5A, ELL, ELOVL5, ENC1, EPHA2, ERRFI1, ETF1, ETS1, F3, FABP5, FAM107B, FAT1, FEM1B, FERMT2, FGF1, FGFR1, FHL2, FLNC, FNBP1, FOSB, FOSL1, FOSL2, GAB2, GAN, GAS1, GBP1, GEM, GJC1, GLRX2, GLRX3, GLS, GNL2, GPATCH4, GPRC5A, GRWD1, GSPT1, GTPBP4, HAND2, HEATR3, HERC3, HK2, HKDC1, HMGA1, HMGCR, HMGCS1, HMOX2, HSPA8, HSPH1, IL13RA2, INPP1, IRAK2, ITGA3, ITGA5, ITPKC, ITPRIP, JAG1, JMJD6, JPT1, JUN, JUNB, JUND, KBTBD8, KCTD5, KHDC4, KIF1B, KLF5, KPNA2, KPNA4, KRT16, KRT18, KRT19, KRT8, LAMC2, LDLR, LGALS3, LMCD1, LRRC59, LRRC8C, LRRC8E, LRRFIP1, LRRFIP2, LYAR, MAFF, MAP1B, MAP2K1, MAP2K3, MAP4K5, MAP7D1, MAT2A, MED10, MYO1B, MYO1E, NAF1, NCEH1, NEFM, NES, NFATC2, NFKB2, NIP7, NOG, NOLC1, NOP16, NOP2, NPTX2, NR4A3, NSUN2, NUDC, PANX1, PDLIM4, PDP1, PENK, PHLDA2, PIP4K2A, PIP5K1A, PLAU, PLAUR, PLEC, PLEKHM1, PLK2, PNO1, PNP, POLE3, POLR1C, POLR1G, PPARD, PPRC1, PRMT1, PSME4, PTP4A1, PTRH2, PTX3, PVR, RAB11FIP1, RABGEF1, RASA2, RELB, RGS20, RIOK3, RIPK2, RND3, RNF25, RPL36A-HNRNPH2, RPS6KA3, RRAD, RRP12, RRS1, RTN4, RWDD3, S100A10, S100A11, S100A16, S100A2, S100A4, S100A6, SACK1G, SAMD4A, SBDS, SBSN, SERPINB2, SERPINB8, SERPINE1, SFN, SH2D5, SLC4A7, SLC7A1, SOAT1, SOX3, SOX4, SPECC1L, SPEN, SQSTM1, SRGAP2, SRSF6, SRXN1, STK10, STK17A, STX1B, SYF2, TAGLN, TAGLN2, TBC1D2, TBC1D23, TFB2M, TGIF1, THBS1, TIMM23, TIMP1, TNFAIP1, TNFAIP3, TNFRSF12A, TP53BP2, TPM1, TSC22D2, TUBB2A, TUFT1, TXNL4B, UAP1, UBAP1, UBE2H, UBE2S, UGCG, UGDH, UPP1, USP36, USP38, UTP11, UTP18, UTP3, UTP4, UTP6, VASP, VGF, VPS37B, VSIR, WDR3, WDR43, WDR74, WEE1, WWTR1, XPO6, YOD1, YRDC, ZBTB1, ZFP36L1, ZNF217, ZNF622, ZNF703, ZNFX1, ZYX

Column: mmc6.xlsx-12hr_RNA_vs_12_hr_Protein-tracking_id
Caption: Supplemental Table S6
Genes (534): ABCF2, ABL2, ABT1, ABTB3, ACSL4, ACTN4, ADAMTSL3, ADRM1, AEBP2, AGPAT5, AHNAK, AKAP12, AMOTL2, ANAPC7, ANKRD13A, ANKRD52, ANXA1, ANXA3, ARHGAP17, ARHGAP31, ARHGEF10, ARPC5L, ATAD3B, ATN1, ATP1B3, ATXN2L, AUP1, AXL, BAG2, BAG3, BCAR3, BCAT1, BCL9L, BCLAF1, BEND3, BICD1, BMP2K, BMS1, BOP1, BUD23, BYSL, C6orf47, CA13, CALD1, CAPN2, CAVIN1, CCDC137, CCDC59, CCDC85C, CCDC86, CCN1, CCN2, CCND1, CCNH, CCT5, CCT6A, CD274, CD44, CDC123, CDC20, CDC34, CDC37, CDC42EP2, CDK10, CDK9, CDKN1A, CDR2L, CERS5, CHEK1, CHORDC1, CHST3, CLIC1, CNN3, CORO1C, COTL1, CPA4, CPEB2, CPEB4, CRIP1, CRX, CYTH3, DAPL1, DAXX, DBN1, DCAF13, DDX21, DDX49, DDX54, DDX56, DHX37, DKC1, DKK1, DNAJA1, DNAJB4, DNAJC21, DNMBP, DNMT1, DRAP1, DRG1, DUS3L, DVL1, E4F1, ECE1, ECM1, EDF1, EFHD2, EFNB2, EFTUD2, EHD1, EHD2, EHD4, EIF1AD, EIF2A, EIF3A, EIF3B, EIF3E, EIF4A1, EIF4G1, EIF4H, EIF5A, EIF6, ELAC2, ELL, ELOVL1, ELOVL7, EMG1, ENC1, EPC1, EPHA2, ERRFI1, ESF1, ETF1, ETS1, EXOC4, F2R, F3, FABP5, FAM32A, FAT1, FEM1B, FGF1, FGFR1, FHL2, FHL3, FLNC, FOSB, FOSL1, FOSL2, FPGS, FRG1, FSAF1, FSIP1, FSTL3, FTSJ1, GAB2, GALNT2, GAN, GART, GAS1, GBP1, GEM, GEMIN5, GFRA1, GINS2, GJC1, GLIPR1, GLRX2, GLRX3, GPATCH4, GPRC5A, GRPEL1, GRWD1, GTPBP4, HABP4, HAT1, HAUS1, HCCS, HDAC7, HEATR1, HEATR3, HELLS, HERC3, HK2, HKDC1, HMGA1, HMGCS1, HMOX2, HNRNPAB, HSPA8, IFRD2, IGFBP3, IGFBP5, IL13RA2, IMP4, INA, INPP1, INPP4B, IPO5, IRAK2, ISG20L2, ITGA3, ITGA5, ITPKC, ITPR3, ITPRIP, JAG1, JAK1, JMJD6, JPT1, JUN, JUNB, KAZN, KBTBD8, KCTD5, KDM2A, KIAA1143, KLF16, KLF5, KMO, KPNA2, KPNA4, KRI1, KRT18, KRT19, KRT8, KRT80, LAMA1, LAMC2, LAYN, LCMT2, LCP1, LDLR, LGALS3, LIMD2, LMCD1, LRRC59, LRRC8C, LRRC8E, LRRFIP1, LUZP1, LYAR, LYSMD2, MAFF, MAP2K1, MAP2K3, MAP7D1, MCM7, MED10, MED13L, MED7, METTL1, MGLL, MICA, MICAL2, MICAL3, MLF2, MLX, MNAT1, MPHOSPH10, MRM1, MRTO4, MTF2, MTRR, MYBBP1A, MYH9, MYO1B, MYO1E, MYO9B, MYOF, NAA10, NAP1L1, NAT10, NAV2, NCEH1, NEBL, NEFH, NES, NF2, NFATC2, NFKB2, NFKBIB, NGDN, NHP2, NIBAN2, NID1, NIP7, NLE1, NOC2L, NOC4L, NOG, NOL10, NOL6, NOL7, NOLC1, NOP14, NOP16, NOP2, NOP53, NOP56, NOSIP, NPNT, NPTX2, NPTXR, NQO1, NRBP1, NSA2, NSUN2, NUDC, NUDCD1, NUFIP2, NXT1, OGFRL1, OSBPL3, OSMR, PA2G4, PANX1, PAPOLG, PDCD11, PDCD2, PDCD2L, PDLIM4, PDP1, PENK, PES1, PFDN4, PHLDA2, PLAT, PLAU, PLAUR, PLEC, PLEKHM1, PLK2, PNISR, PNO1, PNP, POGLUT2, POLDIP3, POLE3, POLR1A, POLR1B, POLR1C, POLR1G, POLR2E, PPARD, PPIL4, PPM1G, PPP1R12C, PPP1R13L, PPP2R1B, PPRC1, PRMT1, PRPF4, PSME3, PTMA, PTRH1, PTRH2, PTX3, PUS7, PVR, PWP2, QSOX2, RAB3B, RABGGTB, RAD18, RANBP1, RANGAP1, RASA2, RBIS, RBM19, RBM34, RBM38, RCL1, RELB, RGS20, RIN1, RIPK2, RMND5A, RND3, RNF126, RNF169, RNF25, RNPS1, RPAP3, RPL12, RPL23, RPL34, RPL36A-HNRNPH2, RPL5, RPLP0, RPP40, RPS11, RPS15, RPS19BP1, RPS23, RPS24, RPS26, RPS29, RPS6KA3, RPS7, RPUSD1, RRP1, RRP12, RRP1B, RRP36, RRP7A, RRP9, RRS1, RSL24D1, RWDD1, RWDD3, S100A10, S100A11, S100A16, S100A2, S100A4, S100A6, SAAL1, SACK1G, SAMD4A, SAMD4B, SBSN, SCIN, SELENOK, SERPINB8, SERPINE1, SF3B5, SFN, SH2D5, SH3BP4, SH3BP5L, SHC1, SIK2, SIRT1, SLC1A5, SLC2A6, SLC35F2, SLC43A3, SLC4A7, SLC7A1, SLX9, SMOC2, SMTN, SORBS2, SOX3, SOX4, SPEN, SPOUT1, SQSTM1, SRA1, SRGAP1, SRGAP2, SRXN1, ST3GAL1, STK10, STMN3, STRAP, STX1B, SUZ12, SYF2, SYT7, TAGLN2, TAX1BP3, TBC1D2, TBL3, TFB2M, TGIF1, TGM2, THBS1, TIMM23, TIMP1, TIPIN, TMF1, TNFAIP1, TNFAIP3, TNFRSF12A, TNIK, TNRC6B, TOE1, TP53BP2, TRIM11, TRIO, TRMT1, TSC22D2, TSR1, TUBB2A, TUFT1, TYMS, UAP1, UBE2G2, UBE2J2, UBE2M, UBE2S, UCK2, UGCG, UHRF1, UPP1, USP1, USP33, USP36, UTP20, UTP25, UTP4, UTP6, VASP, VAV2, VGF, VPS37B, VSIR, WBP4, WDR12, WDR3, WDR4, WDR43, WDR46, WDR74, XPO6, YRDC, ZC3H13, ZCCHC7, ZFP36L2, ZMYND19, ZNF239, ZNF593, ZNF598, ZNF622, ZNF668, ZNF703, ZNF787, ZNF93, ZNFX1, ZNHIT2, ZNRD2, ZWINT, ZYX

Column: mmc6.xlsx-12_hr_RNA_vs_48_hr_Protein-tracking_id
Caption: Supplemental Table S6
Genes (344): ABCF2, ABL2, ABT1, ACAT2, ACLY, ACOT7, ACSL4, ACTN4, ADAMTSL3, AHNAK, AKAP12, AMOTL2, ANXA1, ANXA2, ANXA3, AP1S1, ARAP3, ARHGEF10, ASNS, ATAD3B, ATN1, ATP1B3, AXL, BAG2, BASP1, BCAT1, BCLAF1, BMS1, C19orf33, CALD1, CAPN2, CAV1, CAVIN1, CCDC137, CCDC85C, CCN1, CCNA2, CD151, CD274, CD44, CDC20, CDC42EP2, CDH6, CDK1, CDKN1A, CENPF, CEP290, CHEK1, CHURC1, CKAP2, CKS1B, CLIC1, CNN3, COTL1, CPA4, CRABP2, CRX, CSPG5, DBN1, DCBLD2, DCK, DDX21, DDX39A, DHCR24, DHFR, DIAPH3, DKK1, DLGAP5, DNAJC9, DNMBP, DNMT1, DRG1, DUT, ECE1, ECM1, EDF1, EHD1, EHD2, EIF4A1, EIF4G1, EIF4H, EIF5A, EIF6, ELOVL1, EPHA2, ETF1, F2R, F3, FAM111A, FANCD2, FASN, FBN2, FDPS, FGFR2, FHL2, FHL3, FLNC, FOSB, FOSL1, FOSL2, FRZB, FSAF1, FSTL3, FTSJ1, GALNT12, GALNT2, GART, GAS1, GFRA1, GINS2, GJC1, GLIPR1, GLRX3, GPATCH4, GPM6A, GPRC5A, GRWD1, HABP4, HAT1, HAUS1, HAUS7, HDAC7, HEATR1, HEATR3, HELLS, HERC3, HMGA1, HMGB2, HMGCS1, HMMR, HNRNPAB, IDI1, IGFBP5, IL13RA2, IPO5, IRAK2, ITGA3, ITGA5, ITIH5, ITPR3, IVNS1ABP, JMJD6, JPT1, JUN, JUNB, KIF11, KLF5, KMO, KPNA2, KPNA4, LAMA1, LAYN, LCMT2, LCOR, LDLR, LIMD2, LRRC59, LRRC8E, LRRFIP1, MAP2K3, MAP7D1, MARF1, MCM2, MCM3, MCM5, MCM6, MCM7, MED10, METTL1, MGLL, MICA, MICAL3, MPHOSPH10, MRTO4, MSMO1, MTF2, MVD, MVP, MYBBP1A, MYH9, MYO1B, MYOF, NAA10, NAP1L1, NCAM2, NCAPH2, NCEH1, NCKAP5, NECTIN2, NF2, NIBAN2, NOC4L, NOG, NOL7, NOLC1, NOP16, NOP2, NOP53, NOSIP, NPNT, NQO1, NT5E, NUDC, NUF2, NUSAP1, OGFRL1, OSBPL3, OSMR, PA2G4, PAIP2, PCNA, PDCD11, PDCD2L, PENK, PFN1, PHF6, PHLDA2, PLAT, PLAU, PLAUR, PLD5, PLEC, PLK2, PLOD3, PMS1, PNP, POLD1, POLD2, POLE3, POLR1G, POP1, PPARD, PPM1G, PPRC1, PRC1, PRIM1, PRKCA, PRMT1, PSME3, PTMA, PTN, PUS7, PVR, PWP2, PXN, RAB3B, RAD18, RANBP1, RANGAP1, RBM38, RGS20, RIN1, RNASE1, RND3, RPL18, RPL28, RPL32, RPL34, RPL36A-HNRNPH2, RPS19BP1, RPS24, RRP9, S100A10, S100A11, S100A16, S100A2, S100A4, S100A6, SAAL1, SACK1G, SBSN, SERPINB8, SERPINE1, SFN, SFRP5, SH2D5, SHC1, SLC16A8, SLC1A5, SLC23A2, SLC2A6, SLC39A12, SLC43A3, SLC4A7, SLC8A1, SLX9, SMC2, SMC4, SMOC2, SMS, SMTN, SOSTDC1, STK10, STMN1, STRAP, STUB1, SUZ12, SYT7, TAGLN2, TASOR, TBC1D2, TBL3, TFB2M, TFPI2, TGM2, THBS1, TIMP1, TIMP3, TIPIN, TMEM47, TMSB10, TMSB4X, TNIK, TNRC6B, TOE1, TOMM34, TOP2A, TRMT1, TUBB3, TUBB6, TXNRD1, TYMS, UAP1, UHRF1, UPP1, USP1, USP54, UTP25, UTP4, VASP, VGF, VSIR, WDR12, WDR4, WDR43, WDR46, ZCCHC7, ZMYM1, ZNF622, ZNF703, ZNF93, ZNRD2, ZWINT, ZYX

Column: mmc6.xlsx-48_hr_RNA_vs_12_hr_Protein-tracking_id
Caption: Supplemental Table S6
Genes (404): ABCE1, ABL2, ABT1, ABTB3, ACTN4, ADRM1, AEBP2, AHNAK, AMD1, AMMECR1, AMOTL2, ANGPTL2, ANKRD52, ANXA1, ANXA3, APBB2, ASNSD1, ATAD2B, ATAD3B, ATN1, ATXN2L, ATXN7, AXL, BAG3, BAZ1A, BCAT1, BCL10, BCL9L, BCLAF1, BDP1, BZW1, C18orf21, CAPN2, CBLL1, CCBE1, CCDC50, CCDC59, CCDC85C, CCN1, CCN2, CCNH, CD44, CDC20, CDC34, CDC42EP2, CDC73, CDK17, CDK6, CDR2L, CEBPG, CEBPZ, CHD1, CKS2, CLIC1, CLIC4, CNN1, CNN3, CORO1C, COTL1, CPA4, CPEB2, CPEB4, CRABP1, CRX, CRYAB, CYP51A1, CYTH3, DAPL1, DAXX, DBN1, DDX10, DDX21, DDX52, DENND3, DHX29, DHX37, DIS3, DKK1, DNAJB4, DNAJC2, DNAJC21, DNMT1, DNTTIP2, ECE1, ECM1, EEF2, EFHD2, EHD1, EHD2, EHD4, EIF1AX, EIF2A, EIF2S1, EIF2S2, EIF3A, EIF3E, EIF3J, EIF4A1, EIF5, EIF5A, EIF5B, EIF6, ELN, ELOVL1, ELOVL5, ELOVL7, EPC1, EPHA2, ERBIN, ESF1, F2R, FASTKD2, FAT1, FBXO11, FEM1B, FERMT2, FHL3, FILIP1L, FLNC, FNDC3A, FNDC3B, FOSL1, FOSL2, FPGS, FREM2, FSAF1, FSIP1, FSTL3, GAB2, GALNT2, GFRA1, GFRA2, GINS2, GLIPR1, GLRX3, GPRC5A, HABP4, HAND2, HAT1, HDAC7, HELLS, HK2, HKDC1, HMGA1, HMGCR, HMOX2, HPD, HSPA8, IL13RA2, IL18, IL1RAP, IL6ST, IMPDH2, IPO7, IRAK2, ITGA3, ITGA5, ITPR3, JMJD1C, JPT1, JUN, JUNB, JUND, KHDRBS3, KIAA1143, KPNA2, KPNA3, KPNA4, KRT17, KRT18, KRT19, KRT8, KRT80, LAMA1, LAMC2, LARP4, LAYN, LDLR, LGALS3, LIMA1, LIMD2, LRRC8E, LSG1, MAFF, MAK16, MANBAL, MAP1B, MAP2K3, MAP4K4, MB21D2, MBNL1, MCM7, MGLL, MICA, MICAL3, MKLN1, MNAT1, MOSPD1, MPHOSPH10, MRM1, MTF2, MTHFD2, MYH9, MYO1E, MYO9B, MYOF, NAA10, NAP1L1, NAV2, NCEH1, NF2, NFKB2, NHP2, NIBAN2, NID1, NOC2L, NOC4L, NOG, NOL7, NOPCHAP1, NOSIP, NPNT, NPTX2, NPTXR, NQO1, NSA2, NSRP1, NUFIP2, NUS1, OGFRL1, OTUD3, PAK1IP1, PAPOLG, PCGF5, PDCD11, PDLIM7, PENK, PFDN4, PFKFB3, PHACTR2, PHLDA2, PLAU, PLAUR, PLEC, PLEKHM1, PLK2, PLLP, PNN, PNP, POLR1A, POLR2E, PPARD, PPIL4, PPP1R12C, PPP1R13L, PRKAG2, PRMT1, PSD3, PTAR1, PTMA, PTP4A1, PTX3, PVR, PYGO1, RAB3B, RABGGTB, RANBP1, RANGAP1, RBIS, RBM34, RBMS1, RGS20, RIF1, RIN1, RMND5A, RND3, RNF126, RNF169, RPAP3, RPF2, RPL23, RPL27, RPL34, RPL35A, RPL36A-HNRNPH2, RPL5, RPLP0, RPS11, RPS13, RPS15, RPS23, RPS24, RPS25, RPS29, RPS7, RPSA, RPUSD1, RRP1, RRP15, RSL1D1, RSL24D1, RWDD1, S100A10, S100A11, S100A16, S100A2, S100A4, S100A6, SAAL1, SACK1G, SAMD4B, SBSN, SCIN, SDAD1, SELENOK, SERBP1, SERPINB8, SERPINE1, SESN2, SGTB, SH2D5, SH3RF1, SHC1, SIK2, SIRT1, SLC1A5, SLC2A6, SLC35F2, SLC39A14, SLC43A3, SLC4A7, SMOC2, SMTN, SNRNP27, SORBS2, SOX3, SOX4, SP110, SPTY2D1, SQLE, SQSTM1, SRFBP1, SRPRB, SRPX, SRSF6, SRXN1, STK17A, STMN3, SUZ12, SYF2, TAGLN, TAGLN2, TBC1D2, TDG, TGFB1I1, TGIF1, TGS1, THBS1, TIMM23, TIMP1, TINAGL1, TK1, TMF1, TNFRSF12A, TRIM11, TRIO, TRMT1, TSPYL4, TUBB2B, TXLNG, TYMS, UBE2E1, UBE2S, UCK2, UGCG, UHRF1, UPP1, USP1, USP15, UTP15, UTP23, VAV2, VSIR, WBP4, WDR36, WDR4, WDR74, WDR83, WWTR1, XPO6, YOD1, ZBTB11, ZC3H13, ZC3H15, ZC3H8, ZCCHC7, ZEB1, ZNF593, ZNF703, ZNF787, ZNF800, ZNHIT2, ZWINT, ZYX

Column: mmc6.xlsx-48_hr_RNA_vs_48_hr_Protein-tracking_id
Caption: Supplemental Table S6
Genes (336): ABL2, ABT1, ACAT2, ACLY, ACOT7, ACTN4, ADAMTS3, AHNAK, AHNAK2, AMOTL2, AMY2B, ANGPTL2, ANGPTL7, ANLN, ANXA1, ANXA2, ANXA3, AP1S1, ARAP3, ASNS, ATAD3B, ATN1, ATXN10, AURKA, AURKB, AXL, BASP1, BAZ1A, BCAT1, BCLAF1, BUB1B, BZW1, C18orf21, C19orf33, CAPN2, CAPNS1, CBS, CCBE1, CCDC85C, CCN1, CCNA2, CD151, CD44, CDC20, CDC42EP2, CDH6, CDK1, CEBPZ, CENPF, CEP290, CEP55, CHEK2, CHURC1, CIT, CKS2, CLIC1, CNN3, COTL1, CPA4, CPZ, CRABP2, CRX, CSPG5, CXCL12, CYP51A1, DBN1, DCBLD2, DDX21, DDX39A, DDX52, DHCR24, DHFR, DKK1, DLGAP5, DNMT1, DNTTIP2, DOP1B, ECE1, ECM1, EEF2, EHD1, EHD2, EIF4A1, EIF5A, EIF5B, EIF6, ELN, ELOVL1, ELOVL5, EPHA2, ERCC6L, F2R, FANCD2, FANCI, FASN, FBN2, FDFT1, FDPS, FGFR2, FHL3, FLNC, FOSL1, FOSL2, FREM2, FRZB, FSAF1, FSTL3, GALNT12, GALNT2, GFRA1, GFRA2, GINS2, GLIPR1, GLRX3, GPM6A, GPRC5A, HABP4, HAND2, HAT1, HDAC7, HELLS, HMGA1, HMGB2, HMGCR, HMMR, IDI1, IL13RA2, IL18, IPO7, IRAK2, ITGA3, ITGA5, ITPR3, JPT1, JUN, JUNB, JUND, KHDRBS3, KIF11, KIF15, KIF23, KIF2C, KIF4A, KPNA2, KPNA3, KPNA4, LAMA1, LAYN, LCOR, LDLR, LIG1, LIMD2, LMO7, LRRC32, LRRC8E, MAD2L1, MAP1B, MAP2K3, MCM2, MCM5, MCM7, MELK, METAP1, MFAP4, MGLL, MICA, MICAL3, MKI67, MOG, MPHOSPH10, MSMO1, MTF2, MVD, MVP, MYBL2, MYH9, MYOF, NAA10, NAP1L1, NCAM2, NCAPD2, NCAPG, NCAPH, NCEH1, NCKAP5, NDC80, NECTIN2, NF2, NIBAN2, NLRP2, NOC4L, NOG, NOL7, NOSIP, NPNT, NQO1, NSD2, NUDT1, NUF2, NUSAP1, OGFRL1, PARP4, PBK, PDCD11, PDGFA, PDLIM7, PENK, PFN1, PHF6, PHLDA2, PLAU, PLAUR, PLD5, PLEC, PLK2, PLOD3, PNP, POLA2, POLD1, POLD2, POP1, PPARD, PRC1, PRIM2, PRKAG2, PRKCA, PRMT1, PROCR, PSMD4, PTAR1, PTMA, PTN, PVR, PXN, RAB3B, RACGAP1, RANBP1, RANGAP1, RGS20, RIN1, RNASE1, RND3, RNF181, RPF2, RPL27, RPL28, RPL32, RPL34, RPL36A-HNRNPH2, RPS24, RPS25, RRM2, RRP15, RSL1D1, S100A10, S100A11, S100A16, S100A2, S100A4, S100A6, SAAL1, SACK1G, SBSN, SCD, SELENON, SERBP1, SERPINB8, SERPINE1, SERPINE3, SERPINF1, SH2D5, SHC1, SHCBP1, SHKBP1, SLC13A3, SLC16A8, SLC1A4, SLC1A5, SLC23A2, SLC2A6, SLC39A12, SLC39A14, SLC43A2, SLC43A3, SLC4A7, SLC6A13, SMOC2, SMS, SMTN, SOSTDC1, SPAG5, SQLE, STK17A, STUB1, SUZ12, TACC3, TAGLN, TAGLN2, TBC1D2, TFPI2, TGFBI, THBS1, TIMELESS, TIMP1, TIMP3, TK1, TMEM47, TMSB10, TMSB4X, TNS3, TOP2A, TPX2, TRIP13, TRMT1, TUBA1A, TUBB, TUBB2B, TUBB3, TUBB6, TXNRD1, TYMS, UBE2E1, UHRF1, UPP1, USP1, VSIR, WDR36, WDR4, WFIKKN2, ZC3H15, ZC3H8, ZCCHC7, ZNF114, ZNF703, ZWINT, ZYX

Column: mmc6.xlsx-3_hr_RNA_vs_48_hr_Protein-tracking_id
Caption: Supplemental Table S6
Genes (163): ABL2, ABT1, ACAT2, ACOT7, ACSL4, AHNAK, AKAP12, AMOTL2, AMY2B, ANGPTL2, ANXA1, ANXA2, ARHGAP29, ATAD3B, ATP1B3, AXL, BAG2, BAZ1A, BZW1, CAPN2, CAV1, CAVIN1, CCN1, CD44, CDC42EP2, CDKN1A, CHURC1, CLIC1, CNN3, COTL1, CRABP2, DAB2, DDX21, DKK1, DNMBP, DNTTIP2, EHD1, EIF4A1, EIF5A, ELOVL5, EPHA2, ETF1, F3, FDPS, FHL2, FLNC, FOSB, FOSL1, FOSL2, GAS1, GJC1, GLRX3, GLS, GNL2, GPATCH4, GPRC5A, GRWD1, HAND2, HEATR3, HERC3, HMGA1, HMGCR, HMGCS1, HSPH1, IDI1, IL13RA2, IRAK2, ITGA3, ITGA5, JMJD6, JPT1, JUN, JUNB, JUND, KIF11, KIF1B, KLF5, KPNA2, KPNA4, LDLR, LRRC59, LRRC8E, LRRFIP1, MAP1B, MAP2K3, MAP7D1, MARF1, MED10, MOG, MYO1B, NCAPD2, NCEH1, NECTIN2, NOG, NOLC1, NOP16, NOP2, NUDC, PENK, PHLDA2, PLAU, PLAUR, PLEC, PLK2, PNP, POLE3, POLR1G, PPARD, PPRC1, PRIM1, PRMT1, PVR, RGS20, RND3, RPL36A-HNRNPH2, S100A10, S100A11, S100A16, S100A2, S100A4, S100A6, SACK1G, SBSN, SERPINB2, SERPINB8, SERPINE1, SFN, SH2D5, SLC4A7, SMC2, SMS, SOAT1, SOSTDC1, SPECC1L, STK10, STK17A, TAGLN, TAGLN2, TBC1D2, TFB2M, THBS1, TIMP1, TMSB10, TPM1, TUBA1A, TUBB3, TUBB6, UAP1, UBE2H, UPP1, UTP11, UTP18, UTP3, UTP4, VASP, VGF, VSIR, WDR43, ZMYM1, ZNF217, ZNF622, ZNF703, ZYX

Column: mmc7.xlsx-SNAIL_Over_Exp_RNA-tracking_id; mmc7.xlsx-SNAIL_Over_Exp_Protein-Unnamed_0; mmc8.xlsx-AMD_RNA-seq-tracking_id
Caption: Supplemental Table S7
Genes (31): ACSL4, ASAH1, BASP1, CAV1, CD44, CDK1, CLU, CNN3, CRABP2, CTSD, GFRA1, IGSF3, ITGA3, ITGA5, ITPR3, LDLR, MAP1B, MARCKS, MCM4, NIBAN2, NQO1, S100A10, S100A11, S100A16, SLC16A3, SLC4A7, SMC2, SPC25, SQLE, TAGLN2, TGM2

Column: mmc7.xlsx-TWIST1_Over_Exp_RNA-tracking_id; mmc7.xlsx-TWIST1_Over_Exp_Protein-Unnamed_0; mmc8.xlsx-AMD_Proteomics-Unnamed_0; mmc8.xlsx-AMD_RNAseq2-tracking_id; mmc8.xlsx-AMD_Proteomics2-Unnamed_0
Caption: Supplemental Table S7
Genes (49): AGRN, ANLN, ANXA1, ANXA3, APP, ATP5PF, CALU, CAVIN1, CD82, CDH1, CIT, COL1A2, DDX21, DOCK10, FBN1, FLRT3, GLUL, HMGB2, HMGCS1, HSPG2, ITPR3, LAD1, LDLR, MARCKS, MYO1B, NCAPD2, NCAPG, NCAPH, PCNA, PLAT, PLAU, PRNP, PTGFRN, RPL37A, RRM1, S100A16, S100A2, SFN, SLC4A7, SMC2, SMC4, SQLE, STMN1, TK1, TPT1, TUBB3, TUBB6, VASN, WNT5A

Column: mmc11.xlsx-RPE_EMT_Kinome-Gene_names; mmc11.xlsx-RPE_EMT_Kinome-Kinase
Caption: Supplemental Table S11
Genes (200): AAK1, ABL1, ABL2, ACVR1, ADCK1, ADCK5, AKT1, AKT2, AKT3, ARAF, ATM, ATR, AXL, BCKDK, BCR, BMP2K, BMPR2, BRD2, BRD3, BRD4, BRSK2, BUB1B, CAMK1, CAMK2D, CAMK2G, CAMKK2, CASK, CDC42BPA, CDC42BPB, CDK2, CDK4, CDK5, CDK6, CDK7, CDK9, CHEK1, CHEK2, CHUK, CIT, COQ8B, CSK, CSNK1D, CSNK1E, CSNK1G1, CSNK1G2, CSNK2A2, DAPK3, DDR1, DDR2, DYRK1A, EEF2K, EGFR, EIF2AK2, EIF2AK4, EPHA2, EPHA4, EPHB2, EPHB3, EPHB4, ERBB2, ERBB4, FER, FGFR1, GAK, GSK3A, GSK3B, HSPB8, IGF1R, IKBKB, ILK, INSR, IRAK2, IRAK4, JAK1, KSR1, LIMK1, LIMK2, LMTK2, LYN, MAP2K1, MAP2K2, MAP2K3, MAP2K4, MAP2K6, MAP2K7, MAP3K2, MAP3K20, MAP3K4, MAP3K7, MAP4K3, MAP4K4, MAP4K5, MAPK1, MAPK14, MAPK3, MAPK7, MAPK9, MAPKAPK2, MAPKAPK3, MAPKAPK5, MARK2, MARK3, MET, MINK1, MYLK, NEK1, NEK4, NEK6, NEK7, NEK9, NRBP1, NRBP2, OBSCN, OXSR1, PAK1, PAK2, PAK4, PBK, PDGFRB, PDK1, PDK2, PDK3, PHKG2, PIK3R4, PKN1, PKN2, PRKAA1, PRKAA2, PRKACA, PRKACB, PRKCA, PRKCD, PRKCI, PRKCQ, PRKCZ, PRKD2, PRKDC, PRKG1, PRP4K, PTK2, PTK2B, PTK7, PXK, RAF1, RIOK1, RIOK2, RIOK3, RIPK1, RIPK2, RNASEL, ROCK1, ROCK2, ROR1, ROR2, RPS6KA1, RPS6KA3, RPS6KA4, RPS6KA5, RPS6KB1, SCYL1, SCYL2, SCYL3, SGK3, SLK, SMG1, SRC, SRPK1, SRPK2, STK10, STK24, STK3, STK33, STK38, STK38L, STK39, STK4, TAOK1, TAOK2, TAOK3, TBK1, TGFBR2, TLK1, TLK2, TNIK, TNK1, TP53RK, TRIM24, TRIM28, TRIO, TRRAP, TTN, TYK2, ULK3, VRK1, WEE1, WHR1, WNK1, WNK2, WNK3, YES1

Column: mmc1.docx-0-Quantitative_Real-Time_PCR_Primers
Caption: Supplemental Table S1
Genes (36): ACTA2, APOE, BEST1, CDH1, CFH, COL8A1, CREBBP, FBLN5, FGF1, FOSL1, GAPDH, HMGA2, HTRA1, ITGA5, JUNB, LAMA1, MICAL2, MITF, MMP1, MMP3, OTX2, RDH5, RLBP1, RPE65, SLC16A10, SLC1A5, SNAI1, SNAI2, TIMP3, TK1, TRPM3, TUFT1, TWIST1, TYR, VEGFA, ZEB1
